Gene lists read by software from the paper's tables and supplementary files (Rummagene). Names were converted to human gene symbols, whatever the organism studied; row order is not kept.

Genes (19): FAU, HTR1E, PSMD1, RPS13, RPS15, RPS16, RPS17, RPS18, RPS19, RPS20, RPS21, RPS23, RPS24, RPS25, RPS26, RPS27, RPS28, RPS29, RPS5
Column: aging-v8-e65746-s001.docx-1-

Paper: PMC12516299
